Gene lists read by software from the paper's tables and supplementary files (Rummagene). Names were converted to human gene symbols, whatever the organism studied; row order is not kept.

Genes (59): ADGRV1 AKAP13 ARHGEF3 BMPR1B CACNA1C CARD11 CDH13 CDH2 CDH23 CDH4 CEACAM21 CHRNA1 CHRNA7 CLSTN2 CNTN4 COL13A1 CTNNA3 CTNND2 DLC1 EGFR EPHA3 ERCC5 FARP2 FAT3 FN1 GABRB1 GLRA3 GRM7 HTR1E KCNIP1 KCNMA1 MBP MCM7 NCAM2 NLGN1 NRXN3 OTOG PAX3 PHLDB2 PIK3R1 PREX2 PRKCA PTPRT RABGAP1L RASGEF1A RDX RGS6 ROBO2 RYR3 SIPA1L3 SLC16A7 SYN2 TGFA TIAM1 TNFRSF11A VAV3 VDAC1 ZAN ZCWPW1
Column: 1750-1172-7-103-S2.doc-0-Gene
Caption: onto them. Among those 68 genes, a selection of 190 SNPs was also done (**2**)  Additional file 2: Table S1Genes included in the study and SNPs selected to evaluate them in our HSCR cohort  Click here for file

Paper: PMC3575329
